Paper: PMC3664746
Source: Rummagene, which extracts columns of genes from supplementary tables. Genes are given as human symbols even where the study used another organism, and not in the table's order.

Column: 438_2013_Article_741.nxml--fALS
Caption: The identification of affected genes in some of the familial ALS cases (Table **1**)  List of fALS genes and lociALS1ALS2ALS3ALS4ALS5ALS6ALS7ALS8ALS9ALS10ALS11ALS12ALS13 (SCA2)ALS14ALS15ALS16ALS17ALS18FTD-ALS
Genes (14): ALS2 ANG CHMP2B FIG4 FUS OPTN PFN1 SETX SIGMAR1 SOD1 SPG11 TARDBP UBQLN2 VAPB
